Paper: PMC7287053
Gene lists read by software from the paper's tables and supplementary files (Rummagene). Names were converted to human gene symbols, whatever the organism studied; row order is not kept.

Column: 41598_2020_66120_MOESM2_ESM.xlsx-Supplementary_Table_7-Unnamed_1
Caption: Supplementary information
Genes (24): DPP4, FSHR, GAREM1, GATD1, HIVEP2, NAPB, PAG1, PCDH9, PIGG, RECQL, RGMA, SP100, TENT4B, TNS3, USP19, VCP, ZNF180, ZNF276, ZNF350, ZNF416, ZNF555, ZNF613, ZNF768, ZSCAN31

Column: 41598_2020_66120_MOESM2_ESM.xlsx-Supplementary_Table_8-Unnamed_1
Caption: Supplementary information
Genes (289): ABCD2, ACMSD, ACSF2, ACSS3, ACTR3C, AGPAT3, AMER1, ANGPTL4, ANPEP, AP1S1, AQP1, ARID2, ASXL1, ATAD2, ATAD5, ATG2A, ATP2A1, BCL9L, BOC, BRF1, BRK1, BRME1, BTN2A1, C1QTNF6, C1RL, C2CD2L, CAD, CAMTA1, CAPN11, CCNF, CCS, CDK11B, CENPE, CENPI, CEP55, CEP68, CHAF1B, CHMP2A, CHST4, CLC, CMTM5, CNOT10, CNTRL, COL13A1, COL16A1, COL5A1, COL8A1, CREB3L4, CSF2, DDX11, DDX18, DDX6, DGCR2, DIRAS1, DNAH8, DPP4, DSTYK, DYRK2, E2F3, ECT2, EDC3, EGR1, EIF3CL, EIF4G1, ELMO3, EMILIN1, ENO3, ERAP2, ERCC2, ESYT2, EXOC3L2, FANCA, FANCI, FASN, FGFR1, FITM1, FLNB, FSHR, FTSJ3, FUBP3, GAD1, GAL, GAREM1, GATD1, GCNT4, GDF5, GLB1L, GLYR1, GM2A, GRM4, GUCA2A, GUSB, GYG2, GYS1, H4C8, HACL2, HECTD3, HELT, HEY1, HIVEP2, HMCN2, HMGB3, HNRNPA0, HPS6, HS6ST1, IL21R, ING5, INO80, IPO5, IQGAP3, ITGA5, ITGB1, JUN, KAT6A, KCNK15, KDM4A, KDM5D, KRT5, LAMB2, LARS2, LCE2B, LCE2C, LCN9, LHFPL2, LMAN2L, LTB4R, MAMLD1, MAN2C1, MAP1S, MAPK8IP3, MB, MBOAT7, MCM2, MCM5, MCOLN1, MIB1, MMP19, MPI, MRGPRE, MTA1, MUC5AC, MUTYH, MVK, MYADM, MYH13, MYH6, NAPB, NCKAP5L, NCOR2, NDC1, NDUFA13, NELFA, NFYA, NPEPL1, NPR2, NR2F6, NRG4, NSA2, OBSL1, OR10H1, P3H2, PA2G4, PABPC1, PACSIN2, PACSIN3, PAG1, PAN2, PCDH9, PCOLCE, PCYOX1L, PDIA4, PDPK1, PIGG, PIK3CD, PKD2L1, PKMYT1, PLEC, PLEKHA1, PLEKHG5, PLXNA2, POM121C, POSTN, PTPDC1, PTPN5, QSOX2, RAB25, RAB7B, RADIL, RAMP1, RAPGEF1, RBM14, RECQL, REEP4, RGMA, RHOB, RHOT2, RIOX1, RMI1, RPS6KA4, RRM1, RUNX1T1, RXFP2, SALL4, SDC4, SEC14L1, SEMA4C, SEMA4D, SERPINB6, SFXN1, SIGLEC6, SLC24A2, SLC25A15, SLC38A2, SLC39A7, SLC4A7, SLC52A2, SMC1A, SNRNP70, SNX14, SP100, SPEN, SPOUT1, SPTBN1, STAT5B, STING1, STK11IP, STK4, SULT1A1, SUPT6H, SUSD6, SYDE1, TACC1, TACC3, TAS2R5, TAT, TCF24, TCF7L1, TCHP, TCP10L, TEF, TENT4B, TESPA1, TFEB, TMEM175, TNNC2, TNS3, TP53TG5, TPSB2, TRAF5, TRERF1, TRIM9, TRMT44, TRMT61A, TRPV2, TSN, TUBB4B, U2AF1, USP19, USP49, UTP3, VCP, VPS41, WASHC1, WFDC3, XPO4, XYLT2, ZFAT, ZFP36L1, ZFR, ZMIZ1, ZNF148, ZNF180, ZNF276, ZNF304, ZNF350, ZNF366, ZNF408, ZNF416, ZNF473, ZNF555, ZNF579, ZNF586, ZNF613, ZNF616, ZNF620, ZNF768, ZNF800, ZNF91, ZSCAN31
